Paper: PMC5875030
Gene lists read by software from the paper's tables and supplementary files (Rummagene). Names were converted to human gene symbols, whatever the organism studied; row order is not kept.

Column: 9419204.f1.xls-GS_Vs_HEALTHY_no_corr_p_ALL_FC-Gene_Symbol
Caption: Additional Table 1: genes modulated in NGCS samples versus healthy controls  Click here for additional data file
Genes (1178): CTBP2 USP34 BLTP2 PRR5 SIGLEC7 MRC1 SEC11A FBN2 RTN4 RAP2A PRKAR2B TNNT1 CD46 CCR4 KDM6A NONO FZD1 CDC14A SLC2A5 ALDH3B1 ANXA6 GNB1 LILRA3 IL6ST IL2RA IGFBP7 SPATA6 RBM48 LCK RPL37A TM7SF3 RXRB ELF1 DDX3X DPY19L1 BCL11B CARD9 TM2D1 CASP2 ADD1 RAB1A TRA2A BCL2L2 OSGIN2 TTN CEACAM21 FUCA1 IKZF1 SLC27A3 PSRC1 RAC1 MYLK HIP1R SUCLG2 EIF5B PSEN2 NCOA2 RAB9A ASAP2 SLAMF8 MTUS1 SOCS1 DCXR YME1L1 PAOX CLPB TFG LPIN1 ZCCHC24 IGF2BP2 EFCAB14 EEIG1 PLAAT1 USP36 ATP6V0E1 RIN1 SBNO1 TOR3A PCK2 PDGFA LEPR ATP8B2 PTBP3 ANKRD36 SCUBE3 SLC38A1 KEAP1 SCCPDH FLT3 RCN1 U2AF2 EPOR GALNT6 ISG20L2 BMP8B GRSF1 TNFRSF10B SRRM2 XRCC4 NDRG2 PPP3CC MPZL2 PON2 SH3GLB2 WARS1 EMP3 PTPN12 RPS6KC1 POP7 SCAI BCL2L11 FBP1 CPT2 EEA1 RHOT1 GOLM1 ZNF106 TP53 LDLR BCAT1 ZNF286A TAF9B ZFR ATRX RGCC SERPING1 ICOS CPD ARHGAP26 CTSL RXYLT1 CD244 SIDT2 ALDH5A1 AHNAK DZIP3 SYNGR1 GLRX2 DHRS7 HGF FIG4 GTF2I DPP4 SSR3 UBAP2L RASA3 VASH1 PCYOX1 RPS14 NEFL CXCL10 BACH1 ZNF675 DGKA LMAN1 TBC1D8 FAXDC2 KCTD20 DXO ERCC1 SIGMAR1 MTHFD2 FXR1 ZNF528 SLC2A6 PRL KMT2A FKBP1B UTP18 CD24 PRKAR1A LAMA2 CADM3 IKZF3 HSP90B1 ADAM8 MDM4 RAB31 TSPYL5 OLFML2B RIPOR2 LILRB4 LY9 SLC38A12 DNAJC8 HSD17B4 BLTP1 LPGAT1 SOWAHC DERA SH3TC1 GGCX NDST1 GNS ZNF93 NF2 MCF2L IRF3 ATF6B PBX2 BAG4 LDB1 TBC1D2 NIPBL ARNT ATP6V1A TRRAP CDC5L APBB1 TMT1A LPAR2 GSDMB LEPROT DUSP7 CYTH4 DIAPH2 PILRB JUN SRPK1 PPM1D ALOX12 ACSBG1 FHIT PGGHG MOSPD2 TNFRSF21 PVR ACTN1 TPM1 SLC25A24 XPO7 RAC2 MDFIC RNF126 CFD SRSF8 GNAI2 GAS2L1 SPTLC2 INPP1 PGK1 HNRNPUL1 EPRS1 PKIA NIPSNAP1 ADGRE1 GNAQ FKBP5 RBBP9 ZNF354A CXCL2 VAMP3 OLFM1 FZD5 CD3E SRSF5 PIK3R1 TMPO ZNF550 LGALS3 TMEM222 DAZAP2 GCH1 SRPRA SCD ARID1A CBFA2T3 TNFRSF1B PIK3R5 ACAP2 PRMT2IP TSPAN31 AHCYL1 RNPEP SIRPG GATAD1 RASA4 PIGV MBNL2 ZNF516 SLC35D2 TPR SLC30A1 SFSWAP NFE2L3 POLD3 ACP2 CAV2 SLCO3A1 SLC24A1 KLHL3 E2F3 ERAP1 CPM NPAT MARCO CSNK1G2 GLS C1QA ABCC3 TKT GYG1 TNFSF8 SH3BP4 DMWD SLC49A3 PATZ1 TSC22D3 HSPD1 ZNF185 TESC EVI5 MAT2A DDX11 KIAA0930 CBFB FES FAM110B CA2 DUSP10 TRIM28 UEVLD CD300C TLE5 APBB3 VAMP2 ABLIM3 ATPAF2 NXT2 FBXW11 LYN ITGB5 IL11RA RNASE4 ZNF107 NCOR2 STAT1 CDC42BPA ZFP36L2 CD6 MS4A4A FYB1 HSPA8 NEK9 UBE2G2 CCR9 ARHGEF10L PRRG4 SRSF1 STAT6 EXPH5 CYTH1 DLG1 TPP1 ITGA2B MAP2K2 ASPM CDK17 ITGB2 DDX17 EIF2S3 SLC4A4 JAK2 FCMR CLIC2 ADAM9 STX3 MTMR1 BTN3A1 TPMT CD7 SPN PTPRA TMEM45A RCAN3 LRP12 SF3B1 CLEC2D LRPAP1 DRAM1 CDK10 MAP3K1 ERMAP HIC2 SEMA3C EBP CPT1A CELF1 TBK1 MCL1 GPRASP1 STMN3 PHF1 NSDHL TP53I3 L1TD1 LGALS1 RHEB VRK2 ATF7IP TGOLN2 CTSB MAP4K5 TWF1 FOXN3 CSF2RA ABCA3 HOMER3 ULK2 RAD23A TMEM268 CALD1 SYK GSTZ1 EWSR1 EEF1D ERI3 SOCS3 VDAC3 TMOD3 RCOR1 EIF4B HNRNPM AHR DPYSL2 IRF5 RCAN1 CDC27 KDELR1 H3-3A GSDME SCYL2 MCRS1 FGD6 CCR7 TOP1 ARID4B NFKBIE SLC16A7 EZH1 MFNG MFN2 SLC25A13 CD3G DDX24 ENOX2 AP3D1 PHACTR2 OPHN1 HSBP1 ARPC4 CXCR6 RIN3 HTATSF1 EIF4G1 PLA2G15 TNFSF10 ZSCAN18 EDAR TPGS2 BACE1 APLP2 DIP2C FKBP2 PROS1 TRAM1 ARHGAP29 IL2RG IPO5 ARHGAP6 LILRA1 CDC14B IFNA17 SAP30 SMARCA2 FLOT1 S100A8 SNRPE ST14 LHFPL2 MLH3 ATP10D LPAR1 MFAP3L MTAP SNRNP70 RORA SELPLG MYCBP2 SLC31A1 FLI1 ITPRID2 ANAPC5 FUS DDX6 CTDSPL ZNF154 C5 IQCE EHBP1 DNASE1L1 HSP90AA1 CCNK MAU2 TMEM259 SLFN12 SLC35A3 TEP1 MILR1 SLAMF1 PYCARD TBC1D4 PRPF6 PBLD DRAP1 SULT1A1 CHAF1A GAS7 PECAM1 CCDC69 ASRGL1 DDAH2 SOX4 SUN1 UGCG NUCB1 KIF3A LRRFIP2 ICAM4 TSC22D1 SPTAN1 NUSAP1 DCAKD NAGA SLC16A5 GPR107 NCAPG KDM6B FAM149B1 ZNF768 RRAS GSN TBC1D12 NETO2 TNFRSF25 E2F4 CD99 PTGER4 PPP4C CREBZF CCDC88C TSPAN4 LEPROTL1 LIPA ANKRD12 CBX4 AIF1 ARPC1B CCT2 GRAMD4 KLF11 PPP2R1A PPP1R2 RFX7 ATXN7L3B RXRA PSAP TXN KLF13 GNL3L RBM5 MAPKAPK3 SAC3D1 TSPYL2 SASH1 TNK1 PIP5K1A IFI44L TK2 ACSL6 JUND RHOH RETREG1 STEAP3 GUSB SNX24 IRF7 GBP1 RGS10 TCF3 SLC4A7 RAD51D NMRK1 FLT3LG CAMK4 MACIR YWHAZ CLU LMNA PSD4 PLEKHB2 ABAT TMBIM6 RBBP8 PTPRCAP SPTBN1 SPARC GPATCH8 GMDS TCF7L2 P2RY10 TAL1 ZBTB20 CTLA4 SLC19A1 PDPK1 NACC2 ATP6V1D PPM1H NOTCH2 GALNT2 BRD3 TOX4 KAT6A DAB2 TMEM63A CALM1 PIM2 KCNK10 FGD2 PLCL1 REL COL8A2 FBXO38 SOCS6 ZBP1 NADK CDK16 ATG13 ATXN3 CR1 NKIRAS2 OSBPL1A TRIOBP LYPLA1 VENTX ABLIM1 ZER1 ZNF652 MSRB2 COX17 ACTB ZFYVE16 ZDHHC7 INPPL1 CUX2 RDX C16orf95 NANS PLXND1 PFN2 API5 PRNP TESPA1 KLHL22 UBTF EIF5A PTOV1 TAPT1 FXYD5 ZNF480 PRPF40A AAK1 AP1S2 SULT1A2 PMVK ARL3 WAC EGF LTA4H DOP1B LDHB OGT ITPR3 ATP8B4 RPRD2 AP1G2 CD164 DOK2 CDK13 PDE3B WSB2 SRSF11 ANKRD36B ABHD2 ITK SETD2 TAGLN2 DNAH3 RNF6 ELOA SPAG9 ITSN1 MEGF8 ACTR2 NPC2 GSTO1 PHF20 SPATA7 TRAF4 MVP CCDC22 SLC15A3 IL4R CCDC186 WIPI1 HNRNPU PLEKHB1 NPIPA1 CBFA2T2 CTTN CCT8 MAST4 GRB14 RBM25 ITGA6 PLIN3 ALDH3A2 SAV1 MCM9 USP12 PRDM2 SH3BP2 ELK1 CD28 CTSC FLVCR2 MACROH2A1 R3HDM4 NAPA PPT1 SRRM1 PMP22 KIAA0513 PRMT2 UBA1 CREB1 WDR48 PRKACB ANP32A ZFX CHST7 SLC24A3 JAK3 SIRT6 RPS10 TPPP3 RRBP1 CALML4 HEBP1 PBXIP1 ACLY IFI44 IFIH1 LILRA4 SNX13 ARHGEF1 PFN1 SPTSSA AP5S1 CLIC4 NOLC1 CCDC82 CD44 CLINT1 MMD DOCK9 CIAO1 CD27 ANG PALLD LOXL2 PRPF18 MAP2K6 RBL2 MAPK8 HK3 RANBP2 PCCA INSR GPR132 AKTIP DENND1A PHYH TFEB LBH PPP1R10 MYDGF SPEN CYRIA OAZ2 ETNK1 IL15 CTNNA1 RPL27A RETREG2 ASL TRAF3IP3 ACOT7 USP10 HNRNPH1 PDCD6 CDV3 SEC24D COPA GALNT10 FLOT2 STX16 FKBP1A RAB30 SP100 SKAP2 ATXN7 PLAGL2 ZNF264 MBNL3 DNASE1L3 ARHGDIA RNH1 CLASP2 LILRB2 UPK3A FAH HGD ST6GAL1 ASGR1 APC TLK1 NGDN CHD9 NDUFA8 PGRMC1 GNA15 PCM1 DIAPH1 EEF1E1 GLA SLC39A8 EIF4E2 IL24 POLM STX12 CHMP2B STK4 BTG2 ZNF253 BTBD3 SQOR RPL38 P2RY2 CYFIP1 LSM12 HSP90AB1 RELA ANXA4 CHN2 PXN WAPL SCPEP1 METTL16 GADD45B PSTPIP2 PROCR PRRC2C RERE GART FYN VANGL1 SOS2 INPP4A PANX1 FZD2 CLNS1A ABCD2 MED1 ZBTB7A MAP3K20 RAB27B POLDIP3 GCNT1 LARP4B KDELR2 SNN ATG16L1 PDK1 GLYR1 FUT4 NUMA1 RECK THRAP3 SRD5A1 SRRT H6PD SPA17 RPS11 DHX57 DUSP3 SMCO4 CDK2 WDR1 MPC1 CXCL5 TUBGCP2 EIF4G2 ZKSCAN1 ADAP2 FSTL1 ERLIN2 POLR2A NFYA COQ2 LIMS1 ATP2A3 ARHGAP11A APOBR HTATIP2 SH2D1A LRRC59 ARHGAP1 ITGAM MAN2B1 RET TYMS RPLP2 SLC25A16 SIGLEC6 RFK ASH1L KLRC4 CEP350 VCL ADAM17 STK24 RRM1 HHEX TACC1 CDKN1C IL6R SMAD1 ZBTB18 MEGF9 PAPSS2 NAAA CDH1 BCAP29 EPB41 IL7R TGFBR2 ANXA5 CENPT PRP4K MAST2 EZR EPB41L3 TGIF2 PIK3IP1 HEXB PLEKHA2 GRK3 PLSCR1 FASN ETS1 MCUR1 R3HCC1L TAP2 ZDHHC17 PRKCH VAMP1 RHOQ SMAD3 TASL GRK6 TOP2A MAPK1IP1L TIGAR EMILIN2 ZNF747 EHD1 AQP3 NBPF1 PEA15 PRDX4 HPS5 SAMD4A STIP1 MAN1A2 HPS1 TST CRCP SMG7 MARK2 TCF7 PRKAB1 CEP15 GRAP TRIM36 IL18 TENT5A LSR COX15 SLC35A5 LILRA2 SF1 CD84 RSL1D1 AKT2 TRAT1 GUCY1B1 RAB35 PANK2 DCLRE1C TLE4 DIS3 ABCC6 NID1 SHCBP1 PLOD1 BBLN PLCG1 STAT5B DNAJB1 IGF2BP3 CD2 LTBR PDXK DNMT3A CETN2 NUP62 COX5B PSPH DHX29 SCARF1 RPL14 ENO1 ARF3 APAF1 PNPLA2 WTAP SLC7A6 RAB20 HSF2 GRB10 RAD21 ETS2 KPNA6 PCTP ZBTB43 OGA CALCOCO1 TANC2 LEF1 DEDD CYLD DRG2 H1-3 UBE2H IKBKB CD5 LARP1 CLPTM1 RHOBTB1 ATF5 TECR SCRN1 MAPKAPK2 RAB6A HNRNPC BST2 HSPA4 CEP43 SRPK2 SP110 MGLL STAT2 RAB11FIP3 SERPINB9 NR1D2 WDR41 ACBD3 CEBPG VAMP5 PKP2 VPS26C ADCY9 MYO1E LAPTM5 ATG101 UBXN4 NKTR DHTKD1 MAX ERLIN1 DYRK1A BATF3 HIPK1 IGFBP4 KLF12 WSB1 PLCB1 IDH1 SPOCK2 GLDC GSTP1 NR2F6 RAB2A FBXO9 AFF1 SEC23B PAK1IP1 CENPU TJP2 ARL4C MFSD1 LILRA5 RPAIN PHTF2 TRIM8 TMC6 PTGS1 MLF2 GGA2 PDE4A LPP KLF10 EXT1 SYT11 MLXIP PLPBP DHRS7B EPS8 SMPD1 BBX CDK2AP1 PIK3CD SIKE1 CDC42EP4 RUFY3 AP2M1 ASAH1 AAAS STK3 ANKLE2 IL1B C1orf216 SCD5 GOLGA8A MPL ATG3 CACTIN PHACTR4 CDC25B DNM3 MTSS1 LMO4 TSN PLA2G4C STS DMXL2 TLE1 CLTA NUCKS1 IL32 DHX9 GPR15 GSTM4 TXLNG FGFR2 NPIPB3

Column: 9419204.f2.xlsx-Foglio1-Unnamed_4
Caption: Additional Table 2: genes modulated in the “Rotavirus infection” dataset  Click here for additional data file
Genes (1540): CSNK1A1 NME6 XPNPEP2 RECQL5 TTC9B CACTIN POLH CHPT1 PRDX4 KRT1 DPM2 H2BC3 TACC3 TMTC2 LRCH3 TSGA10 MPP3 PPM1E ADPGK IGH DSE LAMTOR4 SLC25A27 LAMTOR3 IL18BP SOCS1 PLXNC1 QTMAN HIVEP3 APOBEC3F HDGF TZMP1 SOX9 HDAC9 UBE2V2 NF1 NBEAL1 SIGMAR1 DCAF12 MYL4 CLCA2 CFLAR NDUFB3 PKHD1 CDH16 PABPC1 HOPX KIF19 SATB2 TMEM39A PDGFC TLE6 SLC22A5 RARS2 EEIG2 TBL1XR1 ATXN2L ZMAT2 ISYNA1 PLEKHB2 TSPAN5 CAPRIN2 PIK3CD PPA2 ELL2 CLDN18 L3MBTL1 NR1H4 HLA-DOA BRD4 ATF7IP PWWP2B ARMH1 COL13A1 TPM1 RUFY3 PCDH1 LAMA4 SIGLEC10 ATF5 AKNA SF3B6 BTK SEC11A TPM2 SSX3 RHOQ ERG EIF3M CDC14B SULT4A1 CFC1B SLC35D2 SH3BGRL MPP2 MISFA PTPN9 RSBN1 GPRIN1 SLC22A13 MAG USP2 DBT PSMA3 CGNL1 NPRL3 ACACA PNPLA2 ZNF554 FTCD ARHGEF37 HNRNPUL2 STOML1 REXO1 RIPPLY3 PLEKHG4B MYF6 MBTPS2 CA1 PROX1 YBX2 MUC13 NSUN6 NIPBL ING2 TANK TRERF1 ZNF561 DERL3 TBC1D31 ZBED11 EPHA5 CCDC59 SLC26A6 COL3A1 HINT3 MMP11 OR5H1 INTS10 TNPO2 PCP4 AFDN EMC1 CREM PSMB7 DLK1 DPY19L4 RGS18 DOLK IGSF21 RPP25L ESR1 MMP16 GPATCH2L RIF1 TTC32 WDR77 SERTAD1 PGAP4 FBXW11 PGAP2 BRD3 GIPC2 OSBP2 ECHDC1 ZXDC NPNT NPY SYF2 RPL38 PHF3 ZNF440 RIPOR3 KIZ SIGLEC11 SLX4IP SEMA3C CYP46A1 IER3 RNFT2 GIGYF2 PIEZO1 MBNL3 GDF15 GPATCH4 ZBTB12 DDX54 RHEB RARA BCAM RREB1 TIGD3 LLGL1 POMGNT2 ITGB4 TPMT FLCN ASXL2 ERC1 SLC38A5 WIPI2 SEMA5A RRAD SRPK2 PEF1 GSTA3 UBN1 SSPN CCBE1 RTN1 SLC35A2 TARDBP NOD1 ERBB4 GPR180 SPDYE1 MST1 MMP15 BBC3 YPEL5 FITM2 ACER3 RPUSD2 RETREG2 TTI2 DND1 TMEM9 DUSP7 SNX29 G3BP1 TMEM107 RTTN C11orf71 C19orf12 PRTG MASP1 PRODH2 PTPRS ACVR1C TOB2 CCNY SLC17A9 OR7D2 RAMAC MEFV ZNF423 ATG2B SAP25 FBXO9 CCDC157 EXO5 MAGIX ARPC4 TOP3A PSMB2 RPS6KA5 CD79B KLC3 POLR3G PPIB DNAAF1 SPPL3 WAC TRDN MORN3 TEAD2 MRPS11 NME7 IKZF1 TBX1 MMP27 AFG2B PSIP1 TNFRSF10C ABCB6 HPCAL4 DLX2 ZNF738 JUN LEFTY1 RLF ANKRD10 CXADR NOMO3 GOSR2 ZPLD1 NGB TRNP1 KIAA1143 PLEKHN1 LHX4 NOS1 PHC3 RAI1 TRIM47 CCDC90B ZNF814 SEC22C DOCK1 PTCH1 GSAP HPS6 IKBIP TAF15 DAPK3 LNPEP VPS8 CFAP91 FSIP1 MYPOP QSER1 SERPINB13 LMNA DCT POU2F2 GSR ADGRE3 FLT1 MBIP RHOT2 ZDHHC2 SYNJ2 GFER CAST ZFP36L2 ZNF445 HPS3 GPR85 PTGR3 KDM4B FAM194C PCDHB12 METTL13 TMF1 CNIH4 TUBB2A USP33 MED13L DNMT3A SPR NAGPA CDK13 MUC8 SYT5 TSLIG3C SLC25A13 ZNF333 HS6ST3 UQCR10 NUP153 ISY1 PRRX1 NRG1 OGT RUNX1T1 DNAH1 ST6GALNAC4 ERCC6L2 SSBP3 MXRA7 ZNF649 PAAF1 INO80C UBALD2 TM2D1 PCMT1 CAB39L CYP2D6 PIK3CB LPP KIDINS220 KDM6B RNASEH2B GNRH1 TGFB2 ZMYND8 CCDC32 PCGF5 FLYWCH1 RASIP1 SLC38A10 CCDC169 LTBP1 PDLIM5 ZNF182 KLHL28 RAB14 FAM111B FOXP3 TMEM59 TRIM33 SF3B1 BTN2A1 CFTR LCORL CAB39 EIF2AK1 G6PD RCOR3 PTCRA HNRNPA0 PPP6R3 SLC3A1 SLC4A4 GART BBX ATG4A ATM S100P AHCYL2 RAB11FIP4 KLRB1 HNRNPD ANKRD18A FAAP24 FUBP1 HFM1 LASP1NB DST KIAA1614 MCPH1 GCC1 S1PR3 FUBP3 CMIP TEX10 SSC5D TRPS1 PTGER3 GLMP VPS13C CHRND ERGIC1 BAK1 ZNF3 CSF2RA NDUFS1 KIRREL2 PKNOX1 ATP5F1C RAB27A RAB3GAP2 EP300 EHD4 CCZ1B DHX57 SLC25A39 SLC38A6 AP1S2 NCOA2 PIGO ELOVL5 DAP3 FSD1L CTNNA3 SBSPON RPA4 NLK MYLK4 CCK ASCC2 ENTPD2 NKX6-1 YTHDC2 RAB12 ANKRD36C ANKRD11 DNAJC14 ADAMTS5 ZNF589 LRTM3 ZNF839 PGLS RUNDC3A SMG7 IDI1 ATAD3C SLC19A1 IDH1 ZNF254 DAP EPPIN ADAMTS2 DUSP10 HEATR6 COMT PET100 CARMIL2 SPIN3 LMTK2 UNC13A CCNJ RMDN3 BLK TENT5C ZNF595 COPS6 ZNF33B TOMM40L GANC ADGRG6 NGLY1 VPS37A LYRM9 TSR1 PTPRC RALBP1 RPS10 FAM53A CREBBP HLA-DQB1 PNO1 HBM SLC38A9 NFATC4 CARMIL3 NPFF SUDS3 LARP7 MSI1 CCDC126 PIGX CMAS VASH1 IL34 DNAH3 POU3F2 JMJD1C CCDC88B SPP1 ARF1 GTF2B OSBPL5 AGAP4 CCNI TSPAN14 SLC12A3 SLC15A2 CLN5 TBC1D22B C20orf141 CERT1 AVL9 FBXO3 DYNC2H1 YBX1 NEDD9 MORF4L2 KIAA1217 ZDHHC13 FARP2 CDK14 STK36 CRLF1 FNTB NKX1-1 QPRT IL13 MIA2 FEM1A RIMS4 PRRC2C UBE2I IFI27L2 UBA6 ASCC1 DPYSL2 NAA11 ESD GPR3 AHNAK CDC5L LIPG EPB41 FBXO38 SMIM14 PPP3R1 LRCH4 SLC66A1 CPA3 SIX6 E2F3 ZNF672 CHCHD3 EIF4G2 ARSD ART4 UBXN6 ZNF763 KDELR2 SIN3A EMC3 RPS11 ZBTB17 POFUT1 NMBR NFRKB NDUFA5 DCUN1D3 SMPD1 AKT1S1 RABL6 JARID2 UBXN2A PGGHG TJP3 INPP5B SCNN1A CIRSR KLHL24 RAB5A ZNF555 WRAP73 SLC25A36 UGGT1 MSRB3 ATP2B1 CD300LG LLGL2 GNA12 ARID1B MFSD1 BUD31 ZCCHC7 NAV3 LOC728743 MIP DICER1 NFKBID KCTD13 GUK1 TMEM134 PTPRG PCNP DNAH6 BCOR STIM1 ZNF230 KLHL7 FGFR1 RNF123 SH3GL3 SIK3 BTBD18 FOXB1 RBM41 GOLM1 TGFBR1 TMEM250 NDUFB6 TNS1 PRR5 KCNF1 CD276 AKAP13 MED13 COL1A2 MCOLN2 GMFG PKN2 MCF2L CD40 DNAH8 DMPK ARV1 CR1L YOD1 SEC14L1 PLCD3 SLC48A1 NEK11 GNL3L CETN1 SNTB2 RMDN1 KIAA2013 CAVIN2 IFNAR2 CCND2 CACNG8 LIMK1 GUF1 AMPD2 FUS SP3 PPP1R3E MAPT KANSL3 CNPY3 SRRM1 ESS2 OR3A3 CCDC187 SIX4 VPS53 PPP3CA BTBD9 TADA1 HPS1 SLC11A2 SNAPC3 CRYBG2 ESPN STX17 ATP5ME ROM1 EBLN2 COPB1 C22orf31 CELF2 AMER2 YPEL2 AFF4 FAHD1 OR10J1 MVB12B LDAH SMAD4 ARRB1 STX6 PTPN12 LVRN LRRC41 RUFY2 MSL1 GAL3ST2 GLYR1 SLC39A8 NCOA6 RNF14 KCNQ1 CDK19 FOXO6 CLIP1 AHSP TERT LGR4 CIMAP1B SLC43A2 SPATA13 PIMREG MRPL20 DCLRE1C SURF1 ZBTB11 NFYC TELO2 WDR73 MRC1 RPS16 PPP2R5C SOD2 EML2 PYCR1 C5orf22 PIN4 LAMTOR5 CARD8 KRCC1 H2AX TAOK1 CPM C11orf58 JAK1 TTC21B FOXK1 GPR39 RPL35A ARHGAP23 PPP1R12A BAGE HM13 POLG AGO1 TM7SF3 SH3BP5L TEDC1 TOM1L2 TEX11 PTBP3 GYPB SCD5 ORAI2 CEP350 EIF4E2 BAX CASP10 ZNF77 TMEM87A CLDN8 TIGD4 TMEM267 TBX5 GMDS MAST3 MRI1 FBXO7 ARIH1 CASKIN1 TPR PLEKHM3 WASL APP MED30 CDS2 PAK4 PGAP1 TNFRSF4 MRPS18A FAM120A TRPC1 MTMR14 ATG2A NCOA4 NOTCH1 TMEM63B VTI1A VDR L2HGDH PGPEP1 MS4A3 TCF3 DNAJC27 GABRG1 ARMCX4 TRA2A DUSP16 STRADB GLRX5 DLGAP1 RPL37A ATP6V0E1 RBM43 PATE1 EDA EXOSC1 RALGAPA1 PLXND1 TNRC18 FGF7 LOXHD1 RNASET2 PYHIN1 MT-ND6 RGS12 ANKRD6 HNRNPH3 COL6A6 KCNJ4 SRSF4 ZBTB38 PLD6 PLIN5 PIK3R2 TSSK1B BICD2 ZFAND5 RHBDL2 GNA13 SECISBP2L GNL1 SCAMP1 POLE4 RABGAP1L ZCCHC4 BPGM MECOM FBXO44 MFAP3 ZFPM1 GID4 TMEM259 JAG1 C10orf67 ZSCAN30 ACOT11 FRY GYPC UBE2H ST7L ABI2 CAMKV HBZ DENND1B ARL6IP5 KIAA1671 TMEM50A NDOR1 TMEM80 GLIPR1 HBG2 ZNF638 LRP8 TFR2 CYP2C9 ERLIN2 RAB11A BGN RRAGC ITGA8 CYP2W1 TCF25 KDM6A TLK1 BRWD1 ROCK1 TAF9B LRRC74A RHOJ FBXO46 SEC23B EPB41L2 TBC1D25 KIT KLF1 EFCC1 INPP5D ARMCX6 TCF15 ERO1B HIPK2 C6orf89 PDSS1 BCAP31 SESN3 AGAP1 DISP3 TMED5 PPP2R2C ZNF281 LRRFIP1 ATP6V0A2 SP2 RC3H1 ELAVL2 MAP1A HS6ST1 HNRNPK MR1 UBAC1 ALAS2 ALX1 NKTR SRRD RDH11 PRAF2 MALSU1 PTP4A3 CCDC47 ACSS1 SIAH2 SART1 GINS4 EEF1D DOK7 TTBK1 ACSF3 HCST COX6A2 MARK3 HLA-DQA1 DCAF7 FBN3 PDGFRL CHD9 PRKCSH GATM MAX ABCA2 CTLA4 DACT3 EML4 ATP6V1H EPB42 DNAL1 DDX17 PGAM5 UBE2Z CEP63 BOD1L1 HBQ1 LTK SLC18A1 NARF NUCKS1 ZNF207 KDM2A UHMK1 EPG5 SNCA TTBK2 MED6 MORN1 NSUN4 MAPKAP1 TMEM204 HSBP1 CAPZA1 CASP2 CNKSR3 SLC6A8 ASTN2 TFRC AVIL GALK2 MGAT3 GFRA4 USP22 ELOA NCOR2 UIMC1 RPRM TLCD3B NFATC2IP PHYH COX17 TBCD PIK3C2A ZDHHC4 QDPR ARMC5 PVR LURAP1L UTY GLS NHLRC3 CEBPE NPHP1 DR1 RANBP10 ANKH ZBTB20 PTCD2 DHRS7 MME TMEM143 POU4F2 GALNT7 STK32A SNRNP70 FANCC FAT3 SPSB3 ZFC3H1 EIF3K GLG1 PER1 HNRNPM FBXL20 TTC9C ZSWIM9 PCYT1B B4GALT1 GPR52 RGMB SYCP1 RIMBP2 TRIM58 PTPN14 INPPL1 ARHGEF12 ZRANB1 ZNF548 THRSP SRD5A1 HACL2 FOLR2 HDC HCFC1R1 RAB2B ARAP3 RYBP ZNF528 ANXA11 ABO SFTPC SLC35D4 SPSB1 MAMSTR ABCA7 ZNF362 WWC1 CNKSR1 COPS7B QRSL1 ZNF652 LRPAP1 PPP2R3C CAPN1 MAPK8 HLA-DOB TEPSIN SMURF1 CHMP4B ANO1 MAGEL2 SPACA4 UQCC1 KLHL8 TPBGL KXD1 ARMC8 ATF4 ANK2 CALN1 PIAS3 RAB3C CMTM7 TACC1 RHPN1 SCAF11 NUPR1 GASK1A PRKD2 SMDT1 RAB18 MRPS22 ARID1A TNFRSF19 ELAPOR1 GYPA MAPK8IP2 OPHN1 NSD1 MAP2K7 CCDC13 RIN3 PDK3 ZNF208 ABHD14A SUPT16H MUC20 ARHGAP29 EEF1AKMT3 BMPR1A CXCL8 CTU2 C14orf180 DMTN PSAT1 NUP58 UBE2D3 DUSP22 MT-ND2 B3GAT2 AGPS UBXN11 SARDH RAPGEF2 KANK2 HBE1 CD109 ACP6 EMSY PLEKHG6 PRDX3 PRMT2 ATXN3 LONRF2 CALD1 TRIO BLZF1 HEXA ADAM22 HSPA9 WTAP SLC19A3 PAPOLA LILRA4 FLNA FAM168A ARAP2 ABHD5 WDR45 DENR ATP2C2 LIN37 MAZ TNKS2 SLC8B1 ATP9B TNFSF18 ZNF626 ANO4 TREML4 CCDC88A VAC14 THAP6 DNAI4 CNOT7 TBXA2R SNX15 BCL2L1 AMPD3 USP49 PPIC PNMA6A RHOT1 TCAP WFDC2 ACVR1B PPP1R9A CFDP1 SLC25A16 CDC42SE1 STRAP DCAF5 LIMCH1 GDPD1 EPS8L1 VGF GLIS3 SLC4A1 DES IGFBP5 BMP2K CAMTA1 SLC39A9 RBP7 ZNF81 MED7 EXOC3 NRXN1 MLLT6 ZNF816 NFIB PRCC CPSF2 TNRC6A SBF1 TTC23 IQGAP2 ELP6 DPEP2 SAMD4B MAP9 VAMP1 TAF1 CEP135 CPLX3 AP4B1 DUSP8 CADPS2 AGER SCFD1 EPC1 ENY2 XPR1 PTPRD MGAT2 CTSZ ZDHHC3 TACC2 GNAS RAB2A OGFOD1 CCNL1 E2F4 REV3L ATF6B HEY2 N4BP2L2 ADAM21 NBR1 TMEM176B CCAR2 RNF145 WDR7 BANP CLEC7A ZNF277 SNAP23 NRXN3 ITGAL CCDC186 HBP1 HIPK1 CCAR1 CMTM3 RMDN2 INTS14 RNF114 TMEM165 CXCL2 OR7E24 ELOVL2 SLC7A6OS ADAM8 LPXN KCMF1 DDI2 PABIR3 GPBP1L1 TTLL10 SELENBP1 FCER1A SEMA7A LYPLA1 SYNM FRMD4A ADGRL3 PTPDC1 KDM4C SPDEF RAB15 CNIH3 EHD1 RPS6KA2 MRPL30 TPGS2 SLC66A3 NTRK3 TMEM132B GAB1 HDAC10 RAB40B DMXL1 C2orf68 RAP1A KLHDC10 PAIP2 SREK1 MED27 MAP4 TBL1X DYRK1A HOOK3 KANSL1L IKBKE PPP1R12B LMBRD1 MKX WDFY1 BLTP1 TMEM86B ARHGEF7 C5orf24 RBMX SLC35C1 MPDU1 TRIP12 MACROH2A1 MAP3K11 PIGV ZNF552 PRORP TBC1D10B VPS13D HTR3A FGFR2 L3MBTL4 SFXN3 KCTD20 TMEM106A DOCK2 PSME3 FDXR CCKBR RBM33 HEBP2 WNK2 GATA4 YBX3 SF3A2 GRIN1 PPM1A NFKBIA CCM2 MIF4GD PCMTD1 GSN EFNB2 UGP2 NASP CNNM4 SKP1 PDS5B ZIC2 CIAO1 PARVB CDC42 DCAKD RECK TKT C1QTNF9 EXOG MOCS3 NOXA1 UTRN TAX1BP1 LARP1B ZNF473 TRIR SIAE MAGOH SCARB2 GATA1 MBD1 MAPK1 USP25 SPATA33 ETNK1 RBBP5 COPA ATXN7 CDH3 RALGAPA2 GPR107 TMEM151B CREB1 SOX11 GGA1 APOE GPR146 PRKAA2 SLAIN2 TGOLN2 RASSF3 HSD17B4 KIF3B BROX MIB1 PCDHB5 CDH4 NUDT3 CAPZA2 ZFAND6 KLF12 STYX NAV1 BMPR1B PPP1R26 B4GALT6 DPY19L1 PTPN2 GGCX XRCC3 N4BP2L1 TMEM192 PLSCR4 ADIPOQ NKX2-1 EBF4 GSPT1 ITCH DCAF10 ZNF160 GTF3C3 IFI27 ZNF397 RASEF FUZ NPEPPS BCL2L11 FBXW12 CEP152 MEX3A ACOT8 FADS1 PDPK1 UBE2O KDM5A CSRP3 GRK6 MIMS2 ZNF33A NECAP2 TXNL1 VRTN ZNF93 TRO ZNF345 IGF1R SLC9B1 TUBA4A HEY1 TBC1D10A TRIM35 PGBD2 TLL2 ELAPOR2 ERGIC2 PSMF1 TOMM34 ZNF583 TOX3 METRN VSTM4 TMEM8B ANXA7 PHOX2B ZNF785 FN1 TRIM4 BDNF MYOG TLNRD1 PBX2 BIRC7 PEG3 ARHGAP26 STAT5B PGR MMAB GPR155 BAIAP3 STX7 WDR90 SRRM2 SRSF5 SPATA6L PLXNA4 TASOR2 NCAM2 ZNF394 CARF CASR TMEM268 SCT GUSB BAG1 ZDHHC14 NPC1 SETD2 PDE4B FSTL1 CLASP2 TCTN2 ARHGAP30 MCM3AP P3H3 GET3 TMEM37 C1QTNF12 SRRT UBB MCL1 CDH15 ADIPOR1 JAZF1

Column: JIR2018-9419204.nxml--Gene_symbol
Caption: role in triggering cytotoxicity against both stressed and infected by virus target cells [44] (**Table 7**)  Selection of genes modulated in PBCs in course of the acute phase of rotavirus infection, involved in immune response and in molecular signaling related to the viral infection processImmune responseADGRE3ADIPOQBLKBRAFBTKC1QTNF9CD109CD79BCLEC7ACMIPCSF2RACXCL2CXCL8FCER1AHCSTIL18BPJAG1KLRB1MAP3K11MASP1MR1PLEKHN1PPP2R2CPPP3CAPSME3PVRSTAT5BTNFRSF10CTNFRSF4Type I interferon signalingPositive regulation of Type I interferon productionEP300POLR3GCREBBPLRRFIP1SOCS1Negative regulation of Type I interferon productionUBBITCHTAX1BP1Negative regulation of Type I interferon pathwayPTPN2Positive regulation of interferon beta productionZBTB20Negative regulation of interferon Beta productionPTPRSCACTINCellular response to interferon alphaTPRNegative regulation of interferon alpha productionType I interferon signaling pathwayJAK1IFI27IFI27L2IKBKEPositive regulation of Type I interferon pathwayMMEGamma interferon signalingHLADQB1HLADQA1PIAS3HLADRB1MAPK8MAPK1Regulation of interferon gamma signaling pathwayPositive regulation of interferon gamma productionPDE4BZFPM1Negative regulation of interferon gamma productionRARAFOXP3Cellular response to interferon gammaSLC26A6DAPK3CD40MEFVSNCAMRC1Toll-like receptors signaling pathwayTANKNFKBIAJUN
Genes (63): IKBKE EP300 BTK MR1 CD109 MEFV PPP3CA DAPK3 MASP1 IFI27L2 CREBBP ZBTB20 SNCA POLR3G STAT5B TAX1BP1 TNFRSF10C CD79B CMIP FCER1A ADGRE3 UBB PDE4B TANK MME MAPK1 PTPRS TNFRSF4 SOCS1 CLEC7A IL18BP JAG1 NFKBIA ADIPOQ MAP3K11 C1QTNF9 CXCL8 LRRFIP1 PIAS3 HCST ZFPM1 TPR JAK1 CD40 FOXP3 KLRB1 CXCL2 BRAF BLK PLEKHN1 PSME3 IFI27 PTPN2 MAPK8 PVR JUN RARA SLC26A6 MRC1 ITCH PPP2R2C CSF2RA CACTIN
